Source: Rummagene, which extracts columns of genes from supplementary tables. Genes are given as human symbols even where the study used another organism, and not in the table's order.

Genes (50): ADAMTSL3, ANK1, ATP11C, CAMK1D, CCK, CDH13, CDHR3, CFAP161, DCC, DIAPH2, DOK6, ENTPD3, EPHA6, FARP1, FHIT, FMN1, GABRA1, GABRG3, IL1RAP, KCTD1, LRFN2, LRRC3B, LUZP2, MCTP1, MPDZ, NECTIN3, NOS1AP, PCSK2, PHACTR2, PID1, PKP2, PLCG2, PTPN13, QTMAN, RAB3IP, RASGRF2, RBMS3, RUNX2, SLC35F4, SLCO3A1, SMARCA2, SPHKAP, SUSD4, TACR1, TBC1D4, TNR, TSHZ1, UBASH3B, UNC5C, VAT1L
Column: 41421_2022_506_MOESM7_ESM.xlsx-Weighted_genes-Unnamed_75
Caption: similar cellular expression patterns in similar cell types were identified across species (Supplementary Fig. **S6**)  Supplementary Table S6

Genes (50): ADARB2, ADGRL2, ASIC2, B3GLCT, CDH20, CHST11, CHSY3, COBL, CXCL14, DSCAM, EPHA7, FLRT2, FSTL5, GABRG3, HPSE2, IGSF11, IL1RAP, KCNAB1, KCNQ5, KCNT2, KHDRBS3, LAMA3, LRFN2, LUZP2, LYPD6, MAGI3, NDST4, NECAB1, NFIX, NPAS3, PBX1, PCSK2, PDZRN3, PID1, PROX1, PRR16, RASGRF2, RBMS3, RUNX1T1, SDK2, SGCD, SGK1, SLC25A48, SORCS3, SOX5, SYNPR, TBC1D4, TMEM132D, ZBTB20, ZEB2
Column: 41421_2022_506_MOESM7_ESM.xlsx-Weighted_genes-Unnamed_76
Caption: similar cellular expression patterns in similar cell types were identified across species (Supplementary Fig. **S6**)  Supplementary Table S6

Genes (50): ADAMTS19, ADARB2, CACNA2D1, CHRM3, CLSTN2, DOK5, EGFR, EYA4, FBXL7, FRAS1, FREM1, FRMPD1, GALNT13, GALNT18, GDA, GOLIM4, GRIN3A, HRH1, IL1RAPL2, KCNH5, KCNQ5, KIT, LMO7, MCTP1, MPPED1, MYH11, NCKAP5, NETO1, NRG1, NTNG1, NXPH1, NXPH2, PAPSS2, PCDH15, PDGFD, PID1, POU6F2, PRKCB, PTCHD4, RALYL, RELN, SLIT3, ST6GAL2, SV2C, TCERG1L, TOX3, TRPC5, UNC13C, UTRN, WLS
Column: 41421_2022_506_MOESM7_ESM.xlsx-Weighted_genes-Unnamed_77
Caption: similar cellular expression patterns in similar cell types were identified across species (Supplementary Fig. **S6**)  Supplementary Table S6

Genes (50): ABTB3, AK5, ALCAM, ANO4, CALB1, CDK6, CLSTN2, CRB1, EPHA3, GABRA1, GALNT17, GAREM1, GARNL3, GRM7, GUCY1A1, INPP4B, ITGA6, KCTD1, KIRREL3, KLF12, NETO2, NIN, NTRK3, NYAP2, OPRM1, PACRG, PARD3, PARP8, PLA2R1, PLCE1, PRKG1, RAB27B, RAPGEF5, RBMS1, RNF150, RYR1, SH3RF3, SLC24A2, SNTG2, SORCS1, SPOCK3, ST6GALNAC3, ST6GALNAC5, ST8SIA4, SVIL, SYN3, TENM3, TMEM132C, TMEM65, WWOX
Column: 41421_2022_506_MOESM7_ESM.xlsx-Weighted_genes-Unnamed_78
Caption: similar cellular expression patterns in similar cell types were identified across species (Supplementary Fig. **S6**)  Supplementary Table S6

Genes (50): ADAM12, ADAMTS17, ANK1, ARAP2, ARHGAP24, CDH12, CDH9, COBLL1, COL12A1, CPED1, DLC1, DOCK10, FMN1, FSTL4, GPR149, GRIN2C, HS6ST2, ITGA8, KCNJ3, KCNJ6, KHDRBS3, KLF12, LHX6, LYPD6, LYPD6B, MGAT4C, MYO1B, NCALD, NPNT, OSBPL3, PARM1, PARP8, PLEKHH2, PPARGC1A, PTPN13, PTPRK, RASSF8, RBMS3, RUNX2, RYR1, SEZ6L, SHISA9, SLC22A3, SLC9A9, SOX6, SRGAP1, STXBP6, TOX, UNC5B, UTRN
Column: 41421_2022_506_MOESM7_ESM.xlsx-Weighted_genes-Unnamed_79
Caption: similar cellular expression patterns in similar cell types were identified across species (Supplementary Fig. **S6**)  Supplementary Table S6

Genes (50): AGBL1, ARPP21, ASXL3, ATP2B4, BRINP3, CDH8, CEP112, CNTN6, CPNE4, DNER, DSCAM, FRMD3, GABRG1, GABRG3, GALNT13, GLIS3, GLRA3, KCNC2, KCNH5, KCNJ3, KLF12, KLHL1, LDB2, LDLRAD4, LHFPL3, MAGI3, NRP2, NTM, PARD3B, PARP8, PCDH15, PCED1B, PDE1A, PLCB4, RALYL, RERG, RYR3, SCN9A, SEZ6L, SIDT1, SLC5A8, SLIT3, SPHKAP, SRGAP1, SYT9, TMEM108, TNR, TSHZ2, VSNL1, ZBTB7C
Column: 41421_2022_506_MOESM7_ESM.xlsx-Weighted_genes-Unnamed_80
Caption: similar cellular expression patterns in similar cell types were identified across species (Supplementary Fig. **S6**)  Supplementary Table S6

Genes (50): ADAMTS12, ADARB2, ADCY8, ARPP21, B3GLCT, CHRM2, COBLL1, CPNE4, CSMD1, EPHA3, FRAS1, FRMD3, GAREM1, GRM1, GRM8, HDAC9, IL1RAPL2, KCNH5, KCNK2, KCNQ5, KLF12, LINGO2, MITF, NCALD, NRG1, NTNG1, NWD2, PCBP3, PDE3A, PHACTR2, PRKG1, PTPRD, PTPRT, RELN, ROBO1, ROBO2, RORB, SEMA3C, SGCZ, SOX5, SPHKAP, SV2B, TANC1, THSD7A, TLL1, TMEM108, TNR, TOX, TRPM3, TSHZ2
Column: 41421_2022_506_MOESM7_ESM.xlsx-Weighted_genes-Unnamed_81
Caption: similar cellular expression patterns in similar cell types were identified across species (Supplementary Fig. **S6**)  Supplementary Table S6

Genes (50): ADGRV1, BRINP2, CDHR3, CHRM3, COL4A2, CPNE4, CTBP2, CUX2, DCC, EML6, EPHA4, EPHA7, EPS8, ETV6, GRM1, GUCY1A1, HS6ST2, HYCC1, IL1RAP, KCNH5, KLHL2, LDB2, MCTP1, MEIS1, NDST3, NRP2, NTNG1, OTOF, PCDH7, PDE4B, PREX2, RASGRF2, RYR3, SEMA5B, SGCZ, SHISA6, SLC24A4, SLC4A4, SLIT3, SMAD3, SORCS1, SORCS2, ST8SIA6, STAC, STRIP2, SV2C, SYNJ2, TLL1, TRPM3, UNC13C
Column: 41421_2022_506_MOESM7_ESM.xlsx-Weighted_genes-Unnamed_82
Caption: similar cellular expression patterns in similar cell types were identified across species (Supplementary Fig. **S6**)  Supplementary Table S6

Genes (50): ANKFN1, ANO3, ARHGAP6, ATP2B4, CARMIL1, CTBP2, DACH2, DISC1, DSCAM, EPHA3, EPS8, FKBP5, FOXP2, FSTL4, GREB1L, GRIK3, GRM8, HDAC9, HYCC1, KCNJ3, KIRREL3, MEIS1, MEIS2, NHS, NOS1, NPFFR2, OCA2, PARD3B, PARP8, PBX3, PDE1A, PDZD2, PHACTR2, PIP5K1B, PLD5, PLXDC2, RBMS3, RERG, SAMD5, SDK2, SIDT1, SLC35F4, SORCS3, SPON1, ST8SIA6, SV2C, TMEM132D, TSHZ1, ZBTB16, ZFHX3
Column: 41421_2022_506_MOESM7_ESM.xlsx-Weighted_genes-Unnamed_83
Caption: similar cellular expression patterns in similar cell types were identified across species (Supplementary Fig. **S6**)  Supplementary Table S6

Genes (50): ABCA1, ADAMTS3, ADARB2, ARHGAP18, ATP2B4, CADPS2, CLSTN2, COL11A1, CUX2, DMD, EYA2, FOXP2, GPC6, GRIK3, GRIN2A, GRM8, GULP1, INPP4B, ITGA6, KCNH5, KCNJ3, L3MBTL4, LIN7A, LRRTM4, LUZP2, NRP2, PARD3B, PBX3, PLXNA4, PRICKLE2, PROS1, PTPRM, PTPRO, PTPRT, RARB, RASSF8, RGS6, RXFP1, SDK2, SLIT3, SV2B, SYNPO2, SYNPR, TLL1, TRHDE, TRPS1, TSHZ1, VWC2L, XYLT1, ZBTB20
Column: 41421_2022_506_MOESM7_ESM.xlsx-Weighted_genes-Unnamed_84
Caption: similar cellular expression patterns in similar cell types were identified across species (Supplementary Fig. **S6**)  Supplementary Table S6

Genes (50): ADAM12, ADAMTS19, ADAMTSL1, ADARB2, ADGRV1, ALK, ANO3, BRINP2, CCDC85A, CNTN3, DSCAM, EPHA3, EPS8, FOXP2, FSTL5, GPC6, GRIN2A, GRM3, HYCC1, ITPR1, KCNAB1, KHDRBS3, L3MBTL4, LTBP1, MEIS2, MKX, MYO16, NELL2, NFIB, NKAIN3, NPFFR2, NRP2, OPRM1, PARD3B, PARP8, PDE1A, PDE1C, PREX2, PTPRT, RASGRP1, RBMS3, RERG, SEMA3C, SORCS1, ST6GALNAC5, SULF1, TLL1, TOX, TRHDE, TSHZ1
Column: 41421_2022_506_MOESM7_ESM.xlsx-Weighted_genes-Unnamed_85
Caption: similar cellular expression patterns in similar cell types were identified across species (Supplementary Fig. **S6**)  Supplementary Table S6

Genes (50): ADARB2, ANO3, ARHGAP18, ASIC2, BRINP3, CACNA2D3, CALCRL, CDH11, CDH12, CNTN5, COL11A1, EPB41, EPHA6, ERBB4, FAT3, FHOD3, FOXP2, FRAS1, GALNTL6, GFRA1, KCNIP1, KCNJ3, KCNQ5, LUZP2, MEIS2, MPPED2, NETO1, NRG1, NTNG1, OLFM3, PBX3, PTPRO, RAPGEF5, RARB, RASGRP1, RUNX1T1, RXFP1, RYR3, SEMA3A, SEMA5B, SLC35F1, SORCS1, SORCS2, SV2C, TLL1, TOX, TRHDE, TSHZ1, VAV3, XYLT1
Column: 41421_2022_506_MOESM7_ESM.xlsx-Weighted_genes-Unnamed_86
Caption: similar cellular expression patterns in similar cell types were identified across species (Supplementary Fig. **S6**)  Supplementary Table S6

Genes (50): ADAMTSL1, ADARB2, ADCY2, ARPP21, CACNA2D3, CNTN3, DOCK10, DPP6, EPHA6, ERBB4, FOXP2, GABRG3, GALNTL6, GPC6, GRM3, GRM5, KCND2, KCNIP4, KIRREL3, L3MBTL4, LDLRAD4, MEIS2, NECAB1, NELL2, NFIB, NKAIN3, NPFFR2, NRG1, NRG3, PARD3, PBX1, PBX3, PCDH9, PLXDC2, PREX2, RBFOX1, RGS6, RUNX1T1, SEMA6D, SEZ6L, SLC35F1, SLC35F4, SLC4A4, SLC8A1, SORCS1, ST6GALNAC5, TIAM1, TLL1, TSHZ1, UNC5D
Column: 41421_2022_506_MOESM7_ESM.xlsx-Weighted_genes-Unnamed_87
Caption: similar cellular expression patterns in similar cell types were identified across species (Supplementary Fig. **S6**)  Supplementary Table S6

Genes (50): ANO3, ARHGAP6, BRINP3, CACNA2D3, CELF2, CUX2, DOCK10, DOCK4, DPP10, DPYD, EPHA3, ERBB4, FOXP2, FSTL4, GABRG3, GALNTL6, GRID2, GRM8, KCND2, KCNH5, KCNIP4, KHDRBS3, KIRREL3, MEIS1, MEIS2, NECAB1, NKAIN3, NRG1, NTM, OLFM3, PARD3, PBX1, PBX3, PDE1A, PLXDC2, PRKG1, RUNX1T1, SEZ6L, SLC35F1, SLC35F4, SLC8A1, SORBS2, SORCS3, SPOCK3, SUSD4, SV2C, TENM2, TMEM132D, UNC5D, ZFPM2
Column: 41421_2022_506_MOESM7_ESM.xlsx-Weighted_genes-Unnamed_88
Caption: similar cellular expression patterns in similar cell types were identified across species (Supplementary Fig. **S6**)  Supplementary Table S6

Genes (50): ANO3, ARPP21, CACNA2D3, CALN1, CDH18, CDH8, CHSY3, DAB1, DACH2, DPYD, DSCAM, ELMO1, EPHA6, FAM135B, GABRG1, GALNTL6, GLRA3, GREB1L, GRIA4, GRIK3, GULP1, KCND2, KIRREL3, LDB2, LINGO2, LUZP2, MAML3, MEIS2, MGAT4C, NCAM2, NDST3, PCDH15, PCDH7, PDE4B, PLPPR1, PLXNA4, PTPRD, RALYL, ROBO2, RYR3, SEMA6D, SEZ6L, SGCD, SLC8A1, TENM1, TENT5A, TLE4, UNC5D, ZFHX3, ZFHX4
Column: 41421_2022_506_MOESM7_ESM.xlsx-Weighted_genes-Unnamed_89
Caption: similar cellular expression patterns in similar cell types were identified across species (Supplementary Fig. **S6**)  Supplementary Table S6

Genes (50): ATP2B4, CACNA2D3, CALN1, CARMIL1, CPE, CPNE4, CTBP2, FNDC3B, GABRB2, GABRG1, GALNT17, GALNTL6, GLDC, GLRA3, GNAS, GRID2, GRIK3, GRM1, HDAC9, HS6ST2, LHFPL3, MAML3, MEIS2, MMP16, MYO16, NECAB1, NKAIN3, NRP1, PCDH7, PDE10A, PEX5L, PLCB4, PLXDC2, PLXNA4, PRR16, PTPRD, PTPRR, RUNX1T1, SEMA5A, SEZ6L, SFMBT2, SLC35F3, SLC8A1, SNCA, SYT10, TMEM132C, TNR, TRPC4, ZFHX3, ZSWIM6
Column: 41421_2022_506_MOESM7_ESM.xlsx-Weighted_genes-Unnamed_90
Caption: similar cellular expression patterns in similar cell types were identified across species (Supplementary Fig. **S6**)  Supplementary Table S6

Genes (50): ACTN2, ADAMTSL1, AK5, ANKFN1, ARAP2, ARHGAP6, ATP2B4, CACNA2D3, CALN1, CCDC85A, CHSY3, DGKG, DOCK10, EPS8, FRAS1, FREM2, FRMD4B, GABRG1, GALNT18, GLRA3, GRIA4, GRIK3, HDAC9, HS6ST2, INPP4B, KCNQ5, MEIS2, MYO16, MYRIP, NCKAP5, NELL1, NKAIN3, NRG3, NYAP2, PDE1A, PLCL1, PLXDC2, PRKD1, SEMA5A, SEZ6L, SFMBT2, SLIT3, SOX5, TENM1, THSD4, TOX2, UNC5D, WIPF3, ZFHX3, ZFPM2
Column: 41421_2022_506_MOESM7_ESM.xlsx-Weighted_genes-Unnamed_91
Caption: similar cellular expression patterns in similar cell types were identified across species (Supplementary Fig. **S6**)  Supplementary Table S6

Genes (50): ADGRL2, ANO3, ARHGAP6, CALCRL, CDH9, COL4A2, CPNE8, DCDC2C, DCHS2, ENPP2, EPHA4, FHIP1A, FHOD3, GPR149, GRM1, GRM3, GRM8, HS3ST5, ITPR2, KCNC2, L3MBTL4, LAMA3, LIN7A, MEF2C, MGAT4C, MYO16, PCDH15, PCSK6, PDE1A, PDGFC, PREX2, PRKG1, RARB, RBM20, RGS6, RGS9, RIT2, RUNX1T1, SEMA5A, SEZ6L, SLC24A4, SLC35F4, SLIT3, SMOC2, SORCS1, SPOCK1, STARD13, TANC1, TLL1, TRPM3
Column: 41421_2022_506_MOESM7_ESM.xlsx-Weighted_genes-Unnamed_92
Caption: similar cellular expression patterns in similar cell types were identified across species (Supplementary Fig. **S6**)  Supplementary Table S6

Genes (50): ARL15, CDH13, CDK6, CNTN5, COL25A1, DCDC2C, DCHS2, DIAPH2, EPB41, EPHA4, FAT1, FAT3, FHOD3, GDA, GPC6, GPRIN3, GREB1L, GRM1, HS3ST4, HS6ST3, HTR2C, KCNK2, KIRREL3, MEIS2, NCALD, NCKAP5, NDST3, NDST4, NRG1, PDE1A, PDGFC, PENK, POU6F2, PRKD1, PTPRM, RARB, RASGRP1, RGS9, RPS6KA5, SLC24A2, SLC24A4, SNCA, SPHKAP, SYNPR, TENM1, TRPM3, UNC13C, UNC5D, VSNL1, ZFHX4
Column: 41421_2022_506_MOESM7_ESM.xlsx-Weighted_genes-Unnamed_93
Caption: similar cellular expression patterns in similar cell types were identified across species (Supplementary Fig. **S6**)  Supplementary Table S6

Genes (50): ADAMTS19, AFF2, CHL1, CMTM8, COL25A1, DLGAP2, EFNA5, EPB41L3, ERBB4, FBN2, FHIT, FLRT2, GABRA2, GABRG1, GHR, GRM5, GRM7, HCN1, KCNC2, KCTD8, KHDRBS3, KIF26B, LHFPL3, LINGO2, LUZP2, MAST4, MPPED1, MTUS2, NXPH1, OXR1, PACRG, PAM, PDE4D, PID1, PIP5K1B, PLA2R1, PRKCA, RASGRF2, RBFOX1, RBMS1, RIT2, ROBO1, SGCZ, SLC27A6, SLC44A5, SLC8A1, SMARCA2, SOX6, ST6GALNAC3, TRPC5
Column: 41421_2022_506_MOESM7_ESM.xlsx-Weighted_genes-Unnamed_94
Caption: similar cellular expression patterns in similar cell types were identified across species (Supplementary Fig. **S6**)  Supplementary Table S6

Genes (50): ADARB2, ALK, CCDC85A, DAB1, DNER, DPP6, DSCAML1, EGFR, ERBB4, FBXL7, FSTL5, GABRB2, GRIA4, GRIK1, GRIN2A, GRIP1, GRM5, IGSF11, KCNAB1, KCNC2, KCNIP1, KCNJ3, KCTD16, KIT, LINGO2, MTUS2, MYO16, NFIB, NRG3, NXPH1, PBX1, PCDH9, PDZD2, PDZRN3, PID1, PRKCA, PTPRD, PTPRT, RBFOX1, RPH3A, SGCZ, SLC6A1, SLC8A1, SOX5, SPOCK1, TCF4, TMEM132D, UNC13C, UNC5D, ZEB2
Column: 41421_2022_506_MOESM7_ESM.xlsx-Weighted_genes-Unnamed_95
Caption: similar cellular expression patterns in similar cell types were identified across species (Supplementary Fig. **S6**)  Supplementary Table S6

Genes (50): ADCY8, ANO4, ASIC2, ASTN2, BRINP3, CDH9, CNTN3, CSMD1, DAB1, DCC, ELAVL2, ENOX1, EPB41L4A, ERBB4, GABRG3, GALNTL6, GPC5, GPC6, GRIK1, GRM5, GULP1, HGF, INPP4B, KCNC2, KCND2, KCNJ3, KCNQ5, KLF12, LPP, MYO16, NRG3, NTM, NTRK3, NXPH1, OSBPL3, PLCH1, PRKG1, PTCHD4, RUNX1T1, SEMA5A, SLC44A5, SLIT2, SOX5, SPOCK3, STXBP6, TCF4, TENM2, TRPC4, UNC5D, ZEB2
Column: 41421_2022_506_MOESM7_ESM.xlsx-Weighted_genes-Unnamed_96
Caption: similar cellular expression patterns in similar cell types were identified across species (Supplementary Fig. **S6**)  Supplementary Table S6

Genes (50): ADAMTSL1, ADCY8, ANKFN1, CACNA2D3, CDH10, CDH8, CDH9, CHRM3, CUX2, DKK2, DPP10, FAM135B, FHOD3, GPC6, GRIK1, GRIK3, HTR2C, ITPR2, KHDRBS3, KIF26B, KIRREL3, LHFPL3, LINGO2, MAML2, MCUB, NKAIN2, NPY, NXPH1, PDE1A, PDZD2, PEX5L, PTPRT, RASGRF2, RELN, SHISA6, SOX6, SPATS2L, SST, STARD13, STK32B, SYNDIG1, THSD7A, TMEFF2, TMEM132C, TOX, TOX2, TOX3, UTRN, XYLT1, ZFPM2
Column: 41421_2022_506_MOESM7_ESM.xlsx-Weighted_genes-Unnamed_97
Caption: similar cellular expression patterns in similar cell types were identified across species (Supplementary Fig. **S6**)  Supplementary Table S6

Genes (50): ADARB2, ADCY2, ALCAM, ARHGAP6, BRINP1, CCDC85A, CCK, CHRM3, CLMP, CNR1, DOCK8, ENOX1, FKBP5, FREM2, GALNTL6, GREB1L, IL1RAPL2, ITPR1, KCNQ5, LHFPL3, LRRC39, MAML3, MMP16, MOB3B, MPPED2, NFIB, PDE3A, PDE4B, PDLIM5, PID1, PLCB4, PLXNA4, RALYL, RGS12, ROBO1, ROBO2, RXFP1, SEMA5A, SEZ6L, SGCD, SHISA9, SORCS3, SVEP1, TCF4, TRPC4, VIPR2, VWC2, WLS, ZDHHC14, ZEB2
Column: 41421_2022_506_MOESM7_ESM.xlsx-Weighted_genes-Unnamed_98
Caption: similar cellular expression patterns in similar cell types were identified across species (Supplementary Fig. **S6**)  Supplementary Table S6

Genes (50): ABTB3, ADAMTS6, ADARB2, ADCY2, ADRA1A, ADRA1B, AK5, ARHGAP24, ARPP21, CALB2, CDH13, CHRM3, CNTN3, COL11A1, EDIL3, EPHA4, ERBB4, FHOD3, GALNT18, GRIK1, GRIN2A, HS6ST3, HTR2C, KCNC2, L3MBTL4, LDLRAD4, LINGO2, LRFN2, LRRC39, NCALD, OLFM3, OSBPL3, PLCE1, PLD5, PLXNA4, PRKD1, PROX1, PTPRE, PTPRZ1, RGS12, ROBO1, RUNX1T1, SUSD4, SYNPR, TCF4, TENM2, TMEM132B, TNR, VWC2L, ZEB2
Column: 41421_2022_506_MOESM7_ESM.xlsx-Weighted_genes-Unnamed_99
Caption: similar cellular expression patterns in similar cell types were identified across species (Supplementary Fig. **S6**)  Supplementary Table S6

Genes (50): ADARB2, ARNT2, ASIC2, CACNA2D3, CCDC85A, CCK, CCNH, CNR1, CNTN5, CNTNAP2, CSMD1, DAB1, DMD, DOCK10, DSCAM, ERBB4, FSTL5, GABRB2, GRID2, GRIP1, GRM7, INPP4B, KCNJ3, KCNQ5, KCNT2, LAMA3, LARGE1, LIMCH1, LRP1B, LRRTM4, NFIB, NPAS3, NR3C2, NRG3, OXR1, PCDH9, PDE4B, PDZRN3, PHACTR1, PLCB1, PTPRD, RBFOX1, RGS12, ROBO2, SNTG1, SORCS3, SYNPR, TCF4, ZBTB16, ZEB2
Column: 41421_2022_506_MOESM7_ESM.xlsx-Weighted_genes-Unnamed_100
Caption: similar cellular expression patterns in similar cell types were identified across species (Supplementary Fig. **S6**)  Supplementary Table S6

Genes (50): ADARB2, ADCY2, ANK1, ARHGAP18, BRINP1, CCK, CLMP, CNTN4, DGKB, DSCAML1, ENOX1, ERBB4, FHOD3, FRAS1, FSTL5, GPC6, GPR158, GRID2, GRIK1, GRIP1, GRM5, HS3ST5, HTR2C, KCNC2, KCTD8, LRRTM4, LUZP2, NTNG1, PDE4D, PEX5L, PTGFR, PTPRD, RALYL, RGS12, ROBO1, ROBO2, SEMA5A, SEMA6A, SEZ6L, SHISA6, SLC44A5, SYNPR, TCF4, TENM2, THRB, THSD7B, TNR, TOX3, UNC5D, ZEB2
Column: 41421_2022_506_MOESM7_ESM.xlsx-Weighted_genes-Unnamed_101
Caption: similar cellular expression patterns in similar cell types were identified across species (Supplementary Fig. **S6**)  Supplementary Table S6

Genes (50): ADCY2, ADGRL2, ANKFN1, ANO4, BCL11A, BRINP3, CACNA2D3, CDH12, COL25A1, DLC1, DPYD, DSCAML1, EPHA5, FAM135B, FMN1, FRMD3, FSTL4, GALNT13, GREB1L, GRIK3, GRM1, GRM5, HTR2C, KCNC2, KCNH7, KCNJ3, LHFPL3, PACRG, PARD3B, PBX1, PCDH7, PDE4B, PIP5K1B, RALYL, RYR2, SCN9A, SEMA5A, SEZ6L, SFMBT2, SLC24A3, SLC44A5, SNCAIP, SPATS2L, SPOCK3, TENM2, THRB, THSD7B, TMEFF2, TOX, UNC5D
Column: 41421_2022_506_MOESM7_ESM.xlsx-Weighted_genes-Unnamed_102
Caption: similar cellular expression patterns in similar cell types were identified across species (Supplementary Fig. **S6**)  Supplementary Table S6

Genes (50): ALK, ANKFN1, ARHGAP18, CADPS2, CALN1, CARMIL1, CDH10, CDH11, CDH12, CHRM5, COBL, CUX2, EPHA3, EYA2, FNDC3B, FOXP2, GRM8, GULP1, ITGA6, KCNH5, KCTD16, LIN7A, MYO16, NFIB, NKAIN3, NTM, OPRM1, OSBPL6, PDLIM5, PDZRN3, PIP5K1B, PRKAG2, PROS1, PTPRK, PTPRQ, RARB, RYR3, SEMA6D, SLC8A1, SPON1, SYT10, TACR1, THRB, TMEFF2, TMEM132D, TSHZ1, UNC13C, UNC5C, VWC2L, ZBTB20
Column: 41421_2022_506_MOESM7_ESM.xlsx-Weighted_genes-Unnamed_103
Caption: similar cellular expression patterns in similar cell types were identified across species (Supplementary Fig. **S6**)  Supplementary Table S6

Genes (50): ANKFN1, ANO3, ARHGAP18, BRINP2, BRINP3, CACHD1, CDH10, CDH11, CFAP54, CHRM3, CLSTN2, CUX2, DNER, EPS8, EYA2, FHIP1A, FHOD3, FOXP2, GPRIN3, GRIK3, GUCY1A1, GULP1, HCN1, KCNH5, KCNH7, LMNTD1, MEIS1, MPPED2, NDST3, NETO1, NFIB, NOS1, NPFFR2, PDE1A, PDE3B, PEX5L, RXFP1, SEMA5B, SEMA6A, SHISA9, SV2B, SV2C, SYNPR, SYT10, TENM1, TMTC1, TRHDE, TSHZ1, WIPF3, ZFPM2
Column: 41421_2022_506_MOESM7_ESM.xlsx-Weighted_genes-Unnamed_104
Caption: similar cellular expression patterns in similar cell types were identified across species (Supplementary Fig. **S6**)  Supplementary Table S6

Genes (50): ADAM12, ADAMTSL1, ADARB2, ADCY2, ANO3, ARPP21, BCL11A, CCDC85A, CNTN3, CPNE4, CPNE8, DGKH, DSCAM, DSCAML1, EPB41L2, EPHA3, EPHA4, EYA2, FAT3, FOXP2, GRIN2A, HTR2C, KCNJ6, LDB2, LDLRAD4, MEIS1, MEIS2, MYO16, NELL2, NFIB, NRP1, NTNG1, PDE1A, PDZRN3, PLCL1, PLD5, PREX2, PRKD1, PRKG2, RAPGEF5, SCN9A, SEMA6A, SEMA6D, SGCD, SORCS1, ST6GALNAC5, STAC, TOX, TSHZ1, XYLT1
Column: 41421_2022_506_MOESM7_ESM.xlsx-Weighted_genes-Unnamed_105
Caption: similar cellular expression patterns in similar cell types were identified across species (Supplementary Fig. **S6**)  Supplementary Table S6

Genes (50): ANK1, ARL15, BCL11A, CDH20, CHSY3, CNTNAP2, DAB1, DMD, DPP10, DSCAML1, ELAVL2, ELMO1, FAM135B, FHIT, GNAS, GOLIM4, GRIP1, GRK3, HCN1, HDAC9, KCNC2, KCTD1, KIF26B, LRP1B, LRRTM4, MAST4, MEF2C, MPPED1, MSI2, NHS, NKAIN2, PDE4D, PHACTR1, PRICKLE2, PTPRD, PTPRR, RBFOX3, SLC24A2, SLC44A5, SLC6A1, SORBS2, SRRM4, ST6GALNAC3, TCF4, TMEM108, TNR, TPD52L1, UNC5D, XKR4, ZBTB16
Column: 41421_2022_506_MOESM7_ESM.xlsx-Weighted_genes-Unnamed_106
Caption: similar cellular expression patterns in similar cell types were identified across species (Supplementary Fig. **S6**)  Supplementary Table S6

Genes (50): ARHGAP26, ARHGAP28, ARL15, CACNA2D3, CHD7, CSMD1, DGKB, DPP10, DPP6, DSCAM, EDIL3, ERBB4, ETV1, FAT3, FCHSD2, GABRG3, GALNT13, GNAS, GPC6, GRIA4, GULP1, KCND2, KCTD16, KIRREL3, KLF12, LINGO2, LRRTM4, MTUS2, NEGR1, NELL1, NFIB, NRG3, NXPH1, PCDH9, PCSK5, PDE1C, PLXDC2, PTPRK, PTPRZ1, ROBO1, SEL1L3, SLC24A2, SLC35F3, SNTG1, SOX6, SPOCK1, ST18, STXBP6, TCF4, TRPM3
Column: 41421_2022_506_MOESM7_ESM.xlsx-Weighted_genes-Unnamed_107
Caption: similar cellular expression patterns in similar cell types were identified across species (Supplementary Fig. **S6**)  Supplementary Table S6

Genes (50): ADCY8, ASTN2, ATRNL1, CALN1, CNTN4, CNTN5, CSMD1, DAB1, DPP10, EDIL3, ERBB4, FSTL5, GABRG3, GALNTL6, GRIA4, GRIP1, GRM5, HCN1, HDAC9, KCNAB1, KCNC2, LRRC4C, MAST4, MEF2C, MTUS2, MYO16, NFIB, NPAS3, NRG3, NXPH1, PDE4D, PDZRN3, PLXNA4, PTCHD4, PTPRD, RASGRF2, RBFOX1, RORA, SDK1, SFMBT2, SNTG1, SOX5, TCF4, TENM4, THSD7A, TMEM132C, TOX, UNC5D, VWC2, ZEB2
Column: 41421_2022_506_MOESM7_ESM.xlsx-Weighted_genes-Unnamed_108
Caption: similar cellular expression patterns in similar cell types were identified across species (Supplementary Fig. **S6**)  Supplementary Table S6

Genes (50): ALK, ASTN2, CACNA2D1, CDHR3, CHST9, COL4A2, DSCAML1, ERBB4, EYA4, FBXL7, FSTL5, GRIA4, GRIK1, GRIN2A, ITGA8, KCNC2, KIRREL3, LINGO2, LRRTM4, MGAT4C, MYO16, NFIB, NKAIN2, NKAIN3, NTNG1, NXPH1, OPCML, OPRM1, PDGFD, PRKG1, PTCHD4, PTPRD, PTPRO, PTPRT, RALYL, RERG, SDK1, SEMA6D, SGCZ, SLC8A1, SLCO5A1, SNTG1, SORCS1, SOX5, ST6GALNAC5, TCF4, TMEM132D, TOX, UNC5D, ZEB2
Column: 41421_2022_506_MOESM7_ESM.xlsx-Weighted_genes-Unnamed_109
Caption: similar cellular expression patterns in similar cell types were identified across species (Supplementary Fig. **S6**)  Supplementary Table S6

Genes (50): ABTB3, ADCY2, ALK, ANK1, ASIC2, CDH7, CMTM8, CNTN5, DPP10, FMN1, GAD2, GRIK1, GRIK3, GRIN3A, IGF1, KCNAB1, KIRREL3, NDST3, NDST4, NXPH1, NXPH2, OSBPL3, PCDH19, PDGFC, PLCL1, PLXNA4, PPARGC1A, PRKG1, PTCHD4, PTPRE, PTPRM, ROBO1, RUNX2, SCN9A, SGCZ, SLC9A9, SLIT2, SOX5, SOX6, SPHKAP, ST8SIA4, STXBP6, TENM1, TMEM132C, TOX3, TRPC4, VSNL1, VWC2, WLS, ZEB2
Column: 41421_2022_506_MOESM7_ESM.xlsx-Weighted_genes-Unnamed_110
Caption: similar cellular expression patterns in similar cell types were identified across species (Supplementary Fig. **S6**)  Supplementary Table S6

Genes (50): ADCY8, ASTN2, CACNA2D3, CDH10, CDH13, CDH9, CHRM3, DAPK1, DPP6, ELAVL2, EPB41L2, FRMD3, GPC6, GRID2, GRIK1, GRIK3, GRIN3A, GRM1, KCNC2, KCTD16, MPPED2, MTUS2, NETO1, NPAS3, NXPH1, PDE1C, PDE4B, PDZRN3, PLCH1, PRKG1, RALYL, RAPGEF5, RUNX1T1, SCN9A, SEL1L3, SEMA6A, SLC24A2, SLC44A5, SNTG1, SPATS2L, SST, ST6GALNAC5, STXBP6, SYNPR, TCF4, TENM2, TMTC1, TRHDE, TRPC6, WLS
Column: 41421_2022_506_MOESM7_ESM.xlsx-Weighted_genes-Unnamed_111
Caption: similar cellular expression patterns in similar cell types were identified across species (Supplementary Fig. **S6**)  Supplementary Table S6

Genes (50): ADAMTS6, ADRA1A, ADRA1B, ARHGAP28, ARPP21, CAMK4, CCK, CDH10, CDH11, CDH8, CNR1, CNTN3, COL12A1, DGKG, DNER, DPF3, DPP6, ELAVL2, EPS8, EYA1, FHOD3, FUT9, HIF3A, HS3ST5, HTR2C, IGF1, IL1RAPL2, KCNIP1, KCNT2, KIRREL3, LAMA3, LYPD6B, MGAT4C, MITF, NFIB, PAM, PDE3A, PDLIM5, PDZRN3, PID1, PLS3, PLXNA4, PRKD1, SH3D19, SPOCK1, SYT17, TMEM108, TSHZ2, VWC2, ZEB2
Column: 41421_2022_506_MOESM7_ESM.xlsx-Weighted_genes-Unnamed_112
Caption: similar cellular expression patterns in similar cell types were identified across species (Supplementary Fig. **S6**)  Supplementary Table S6

Genes (50): ADARB2, ADRA1A, ARHGAP18, ARHGEF28, CACNA2D3, CCDC85A, CCK, CNR1, CNTN3, CPNE8, CXCL14, DPP6, ENTPD3, EPS8, EYA1, GRIK1, GSG1L, IGF1, KCNQ5, KCNT2, KCTD16, LHFPL3, LRRC39, MGAT4C, MPPED2, NECAB1, NETO1, PCSK5, PDE3A, PDE4B, PDZRN3, PRELID2, PRKCA, RGS12, RUNX1T1, SGCD, SHISA6, SHISA9, SLC25A48, SLCO2A1, SORCS3, SYNPR, SYT9, TCF4, TMEFF2, TRPM3, VSNL1, WLS, ZDHHC14, ZEB2
Column: 41421_2022_506_MOESM7_ESM.xlsx-Weighted_genes-Unnamed_113
Caption: similar cellular expression patterns in similar cell types were identified across species (Supplementary Fig. **S6**)  Supplementary Table S6

Genes (50): ABI3BP, ADAMTS6, ADARB2, ATRNL1, CACNA2D3, CALN1, CCBE1, CCNG2, CDH10, CHRM3, CNTN4, COL12A1, ERBB4, FSTL5, GALNT17, GALNTL6, GRM1, HS6ST3, IQGAP2, LAMA3, MYRIP, NELL1, NR3C2, OLFM3, PCDH19, PDE3A, PDZRN3, PRKCB, PROS1, PTH2R, PTPRE, RASGRF2, RGS6, ROBO1, SEMA6D, SEZ6L, SGCZ, SHISA6, SLC24A3, SLC35F3, SMOC1, STK32B, SVEP1, SYNPR, TCF4, THSD7A, THSD7B, TRHDE, TRPC4, VIP
Column: 41421_2022_506_MOESM7_ESM.xlsx-Weighted_genes-Unnamed_114
Caption: similar cellular expression patterns in similar cell types were identified across species (Supplementary Fig. **S6**)  Supplementary Table S6

Genes (50): ADARB2, ARHGAP18, CCDC85A, CHRM3, CNTN4, DAPK1, DNER, DOCK10, EGFR, ERBB4, FIGN, GALNT13, GALNTL6, GDA, GRIN2A, IQGAP2, ITGA8, KCNC2, KCNJ3, KCNT2, L3MBTL4, LINGO2, LUZP2, LYPD6, LYPD6B, MAN2A1, MAST4, MCTP1, MTUS2, NETO2, NFIB, PDZRN3, PID1, PLD5, PLPP4, PLXNA4, PRKCA, PROX1, RGS12, SDK1, SLC44A5, SOX5, STARD13, SVEP1, SYNPR, TCF4, THRB, ZBTB16, ZBTB20, ZEB2
Column: 41421_2022_506_MOESM7_ESM.xlsx-Weighted_genes-Unnamed_115
Caption: similar cellular expression patterns in similar cell types were identified across species (Supplementary Fig. **S6**)  Supplementary Table S6

Genes (50): ASTN2, CDK6, CHD7, DPP10, DPP6, DSCAM, EDIL3, EGFR, ERBB4, ETV1, GAD2, GALNT14, GRIA4, GRIN2A, GRM5, IL1RAPL2, KCNH7, KIRREL3, KLF12, L3MBTL4, MTUS2, MYRIP, NECAB1, NFIB, NXPH1, PCSK5, PDE3A, PDGFD, PIP5K1B, PLCL1, PLD5, PRKCA, PRKD1, ROBO1, SLC24A2, SLC35F4, SLC44A5, SLC8A1, SNTG2, SOX5, SOX6, SPATS2L, ST18, TCF4, THSD7A, TIAM1, TRPM3, UNC5D, VWC2, ZEB2
Column: 41421_2022_506_MOESM7_ESM.xlsx-Weighted_genes-Unnamed_116
Caption: similar cellular expression patterns in similar cell types were identified across species (Supplementary Fig. **S6**)  Supplementary Table S6

Genes (50): ADARB2, ADGRG6, AFF2, CACNA2D1, CCBE1, CDH20, CHST9, COL4A2, CPNE8, DCC, DSCAM, EPHA3, EPHA5, EYA4, FBN2, FSTL5, GAD2, GRIK1, HCRTR2, ITGA8, LRFN5, LRRTM4, LTBP1, MYO16, NFIB, NKAIN3, NTNG1, PARD3B, PCDH19, PCDH7, PDGFD, PRKG1, RALYL, RERG, SDK1, SEMA6D, SFRP1, SLC27A6, SLC35F4, SLC44A5, SNTG1, SORCS1, SPHKAP, ST6GALNAC5, SV2C, TENM3, THSD7A, TOX, TRPM3, UST
Column: 41421_2022_506_MOESM7_ESM.xlsx-Weighted_genes-Unnamed_117
Caption: similar cellular expression patterns in similar cell types were identified across species (Supplementary Fig. **S6**)  Supplementary Table S6

Genes (50): ALK, ARHGAP18, CMTM8, CUX2, DPP6, EDIL3, EFNA5, EPHA6, ERBB4, FBN2, GHR, GPC6, GRIA4, GRIK3, KHDRBS3, KIRREL3, KLF12, L3MBTL4, LHFPL3, LUZP2, MAN2A1, MYO16, NDST3, NECAB1, NFIB, NXPH1, PCSK5, PDE3A, PDGFD, PLCE1, PLXNA4, PTPRE, RASGRF2, RIT2, ROBO1, RPH3A, SCN9A, SNTG2, SORCS1, SOX6, SPATS2L, ST6GALNAC5, STARD13, SVEP1, TCF4, TMEM132C, TRPC4, UTRN, VWC2, ZEB2
Column: 41421_2022_506_MOESM7_ESM.xlsx-Weighted_genes-Unnamed_118
Caption: similar cellular expression patterns in similar cell types were identified across species (Supplementary Fig. **S6**)  Supplementary Table S6

Genes (50): ADCY2, ADGRL2, BCL11A, CDH8, CDH9, CHRM3, CSMD1, DMD, DTNA, ELAVL2, EPHA6, GRID2, GRIK1, GRIK3, GRIP1, GRM5, HCN1, KCNC2, KIF26B, LIMCH1, NEGR1, NOS1AP, NRG3, NXPH1, OXR1, PCSK5, PIP5K1B, PTCHD4, PTPRD, PTPRO, RASGRF2, RBFOX1, ROBO1, ROBO2, RUNX1T1, SLC44A5, SLC8A1, SOX6, SPOCK3, STXBP6, SYNPR, TCF4, TENM1, THRB, THSD7A, TIAM1, TMEFF2, TNIK, UNC5D, XKR4
Column: 41421_2022_506_MOESM7_ESM.xlsx-Weighted_genes-Unnamed_119
Caption: similar cellular expression patterns in similar cell types were identified across species (Supplementary Fig. **S6**)  Supplementary Table S6

Genes (50): ADARB2, ANO4, ARHGEF28, CACNA2D3, CALN1, CARMIL1, CCBE1, CCK, CDH10, CHRM3, CNTN4, CNTN5, DOCK10, DSCAM, ERBB4, FIGN, FSTL5, GALNT13, GALNT17, GALNTL6, GRM7, HS6ST3, KCND2, KCNJ3, KCNQ5, KCNT2, L3MBTL4, LAMA3, LARGE1, LRRTM4, NFIB, NPAS3, PDE4B, PDZRN3, PLPP4, PRR16, PTPRD, PTPRE, RGS6, SEZ6L, SMOC1, SNTG1, SORCS1, SYNPR, TCF4, THRB, UNC5D, VIP, VWC2, VWC2L
Column: 41421_2022_506_MOESM7_ESM.xlsx-Weighted_genes-Unnamed_120
Caption: similar cellular expression patterns in similar cell types were identified across species (Supplementary Fig. **S6**)  Supplementary Table S6

Genes (30): ADARB2, ANO4, ARHGEF28, CARMIL1, CCK, CHRM3, CNTN5, FIGN, FSTL5, GALNT17, HS6ST3, KCNJ3, KCNQ5, L3MBTL4, LAMA3, NFIB, NPAS3, PDE4B, PDZRN3, PTPRE, SMOC1, SNTG1, SORCS1, SYNPR, TCF4, THRB, UNC5D, VIP, VWC2, VWC2L
Column: 41421_2022_506_MOESM7_ESM.xlsx-Weighted_genes-Unnamed_121
Caption: similar cellular expression patterns in similar cell types were identified across species (Supplementary Fig. **S6**)  Supplementary Table S6

Paper: PMC9929086 (part 10 of 11)
